Paper: PMC12665893
Source: Rummagene, which extracts columns of genes from supplementary tables. Genes are given as human symbols even where the study used another organism, and not in the table's order.

Column: supplementaltables_cwaf074.xlsx-TableS1-Function-Supplemental_Table_S1_Function_classification_of_human_glycoEnzymes; supplementaltables_cwaf074.xlsx-TableS2-Pathway-Supplemental_Table_S2_Pathway_classification_of_human_glycoEnzymes
Genes (400): A3GALT2, A4GALT, A4GNT, ABO, AGA, ALG1, ALG10, ALG10B, ALG11, ALG12, ALG13, ALG14, ALG1L2, ALG2, ALG3, ALG5, ALG6, ALG8, ALG9, AMDHD2, ARSA, ARSB, ARSG, ARSK, B3GALNT1, B3GALNT2, B3GALT1, B3GALT2, B3GALT4, B3GALT5, B3GALT6, B3GAT1, B3GAT2, B3GAT3, B3GLCT, B3GNT2, B3GNT3, B3GNT4, B3GNT5, B3GNT6, B3GNT7, B3GNT8, B4GALNT1, B4GALNT2, B4GALNT3, B4GALNT4, B4GALT1, B4GALT2, B4GALT3, B4GALT4, B4GALT5, B4GALT6, B4GALT7, B4GAT1, C1GALT1, C1GALT1C1, CALR, CANX, CASD1, CEMIP, CEMIP2, CHPF, CHPF2, CHST1, CHST10, CHST11, CHST12, CHST13, CHST14, CHST15, CHST2, CHST3, CHST4, CHST5, CHST6, CHST7, CHST8, CHST9, CHSY1, CHSY3, CMAS, COLGALT1, COLGALT2, CRPPA, CSGALNACT1, CSGALNACT2, CTBS, DAD1, DDOST, DNAJB11, DNAJC10, DPAGT1, DPM1, DPM2, DPM3, DPY19L1, DPY19L2, DPY19L3, DPY19L4, DSE, DSEL, EDEM1, EDEM2, EDEM3, ENGASE, EOGT, ERLEC1, EXT1, EXT2, EXTL1, EXTL2, EXTL3, FAM20B, FCSK, FKRP, FKTN, FPGT, FUCA1, FUCA2, FUT1, FUT2, FUT3, FUT4, FUT5, FUT6, FUT7, FUT8, FUT9, G6PC1, GAL3ST1, GAL3ST2, GAL3ST3, GAL3ST4, GALC, GALE, GALK1, GALK2, GALNS, GALNT1, GALNT10, GALNT11, GALNT12, GALNT13, GALNT14, GALNT15, GALNT16, GALNT17, GALNT18, GALNT2, GALNT3, GALNT4, GALNT5, GALNT6, GALNT7, GALNT8, GALNT9, GALT, GANAB, GBA1, GBA2, GBA3, GBGT1, GCK, GCNT1, GCNT2, GCNT3, GCNT4, GFPT1, GFPT2, GFUS, GLA, GLB1, GLCE, GMDS, GMPPA, GMPPB, GNE, GNPDA1, GNPDA2, GNPNAT1, GNPTAB, GNPTG, GNS, GPAA1, GPI, GUSB, GXYLT1, GXYLT2, HAS1, HAS2, HAS3, HEXA, HEXB, HGSNAT, HK1, HK2, HK3, HPSE, HPSE2, HS2ST1, HS3ST1, HS3ST2, HS3ST3A1, HS3ST3B1, HS3ST4, HS3ST5, HS3ST6, HS6ST1, HS6ST2, HS6ST3, HSP90B1, HSPA5, HYAL1, HYAL2, HYAL3, HYAL4, HYOU1, IDS, IDUA, IGF2R, LARGE1, LARGE2, LFNG, LMAN2, M6PR, MAN1A1, MAN1A2, MAN1B1, MAN1C1, MAN2A1, MAN2A2, MAN2B1, MAN2B2, MAN2C1, MANBA, MANEA, MFNG, MGAT1, MGAT2, MGAT3, MGAT4A, MGAT4B, MGAT4C, MGAT5, MGAT5B, MOGS, MPI, MPPE1, NAGA, NAGK, NAGLU, NAGPA, NANS, NDST1, NDST2, NDST3, NDST4, NEU1, NEU2, NEU3, NEU4, OGA, OGT, OS9, PAPSS1, PAPSS2, PGAP4, PGGHG, PGM1, PGM2, PGM3, PIGA, PIGB, PIGC, PIGF, PIGG, PIGH, PIGK, PIGL, PIGM, PIGN, PIGO, PIGP, PIGQ, PIGS, PIGT, PIGU, PIGV, PIGW, PIGX, PIGY, PIGZ, PLOD1, PLOD2, PLOD3, PMM1, PMM2, POFUT1, POFUT2, POFUT3, POFUT4, POGLUT1, POGLUT2, POGLUT3, POMGNT1, POMGNT2, POMK, POMT1, POMT2, PRKCSH, PXYLP1, RENBP, RFNG, RPN1, RPN2, RXYLT1, SEL1L, SGSH, SIAE, SLC2A1, SLC2A10, SLC2A12, SLC2A2, SLC2A3, SLC2A4, SLC2A5, SLC2A8, SLC35A1, SLC35A2, SLC35A3, SLC35B2, SLC35B3, SLC35B4, SLC35C1, SLC35D1, SLC35D2, SPAM1, ST3GAL1, ST3GAL2, ST3GAL3, ST3GAL4, ST3GAL5, ST3GAL6, ST6GAL1, ST6GAL2, ST6GALNAC1, ST6GALNAC2, ST6GALNAC3, ST6GALNAC4, ST6GALNAC5, ST6GALNAC6, ST8SIA1, ST8SIA2, ST8SIA3, ST8SIA4, ST8SIA5, ST8SIA6, STT3A, STT3B, SULF1, SULF2, TMTC1, TMTC2, TMTC3, TMTC4, TPST1, TPST2, UAP1, UGCG, UGDH, UGGT1, UGGT2, UGP2, UGT1A1, UGT1A10, UGT1A3, UGT1A4, UGT1A5, UGT1A6, UGT1A7, UGT1A8, UGT1A9, UGT2A1, UGT2A2, UGT2A3, UGT2B10, UGT2B11, UGT2B15, UGT2B17, UGT2B28, UGT2B4, UGT2B7, UGT3A1, UGT3A2, UGT8, UST, UXS1, XXYLT1, XYLT1, XYLT2
